Paper: PMC12288729
Source: Rummagene, which extracts columns of genes from supplementary tables. Genes are given as human symbols even where the study used another organism, and not in the table's order.

Column: DataSheet1.pdf-0-Marker
Genes (8): CCR7, CD14, CD19, CD4, CD40, IL3RA, NCAM1, PTPRC
